Paper: PMC5801594
Gene lists read by software from the paper's tables and supplementary files (Rummagene). Names were converted to human gene symbols, whatever the organism studied; row order is not kept.

Column: fphar-08-00956.nxml--Gene
Caption: These data are in accordance with a data set from CC patients (Tables 2, **3**)  Mean protein expression changes in CC patients with SMO mRNA overexpressionRPS6KA1FN1GAPDHCLDN7CASP7PTENPEA15YAP1SYKSLC1A5TFRCVHLLCKERBB3FOXO3_PS318CTNNB1CDKN1BPECAM1MRE11AEEF2RB1TSC2INPP4BRBM15AREGFRWWTR1CDH1CDH2SMAD4SQSTM1
Genes (30): AR, CASP7, CDH1, CDH2, CDKN1B, CLDN7, CTNNB1, EEF2, EGFR, ERBB3, FN1, GAPDH, INPP4B, LCK, MRE11, PEA15, PECAM1, PTEN, RB1, RBM15, RPS6KA1, SLC1A5, SMAD4, SQSTM1, SYK, TFRC, TSC2, VHL, WWTR1, YAP1
